Paper: PMC10940063
Gene lists read by software from the paper's tables and supplementary files (Rummagene). Names were converted to human gene symbols, whatever the organism studied; row order is not kept.

Column: BLOOD_BLD-2023-020528-mmc1.pdf-30-Lineage-Specific_Immune_Cell_Differentiation
Genes (5): BATF2, ZXDA, USP44, BTN3A1, CD70

Column: BLOOD_BLD-2023-020528-mmc1.pdf-40-Regulation_of_Early_Embryonic_and_Stem_Cells_Development
Genes (6): FGFR1, NPM2, SPAG1, GGN, CATSPER1, CATSPER2

Column: BLOOD_BLD-2023-020528-mmc1.pdf-53-Promotion_of_Inflammation_Mediation_of_Cellular_Stress_Response_and_Homeostasis
Genes (6): MAP3K9, TNFRSF6B, PIPOX, PLA2G6, JDP2, SEMA7A
